Source: Rummagene, which extracts columns of genes from supplementary tables. Genes are given as human symbols even where the study used another organism, and not in the table's order.

Genes (203): NCAPH2, AUP1, MPZL2, IDO1, NDUFB7, BEST2, AARS2, KIFC2, MRPL14, MRPS34, TSR1, MCUR1, MCM6, PDLIM2, TMEM161A, SFPQ, IFNA5, CDH1, TRAF1, URM1, PRP4K, AGO4, CLSTN3, SIL1, POP1, DNAJC5B, HSD3B1, IFNA7, PIAS2, AVP, PHF14, NRP1, FAM76B, COPE, DENND10, SH3GL1, PAX4, MYPOP, EFCC1, ENPEP, ASB14, ANTKMT, NAA25, RND1, COXFA4L2, E2F6, COL26A1, NR4A1, JAK2, ERI1, OSBPL7, TAPBP, POMT1, DNAJC19, VGF, NME5, ANGEL1, INTS6, MRPS12, ABLIM2, KIFC1, RASGRF1, FGFBP1, TIMM10, COL1A1, CKLF, RARRES2, SLC17A9, DLC1, MOB3C, ZBTB41, ISL1, NAT9, AKR1A1, CDK5R2, WDR4, WDR88, CRHR1, BCAS1, SORCS2, OCEL1, CHMP1B, PEPD, ROBO1, FOXC2, GSTM2, SPRY4, BAIAP2L1, BACE2, CHRNA5, KLF8, KBTBD2, KCNJ16, LGALS1, SLC26A7, EGR1, NELFCD, CPSF6, RGL2, CDX2, MCOLN2, SREK1, ARF4, PLCXD2, CLIC6, CCDC60, COL12A1, TMEM141, NOL3, PTPN4, NEUROD6, FBXL15, NAA16, ANKRD10, SMOC2, RLN1, CAMP, INPP5J, HYAL4, CRYM, CNEP1R1, OARD1, LEF1, SPATA2L, VEPH1, PCDHB2, AGRP, SDF2L1, PITPNM1, UTP15, SPINT1, NDUFAF4, CCNYL1, ATP2C2, ATP11C, DUS3L, CPNE9, INIP, SMARCAD1, PPIC, CPNE5, ADCK1, DMRT1, MAP1LC3A, SOX11, PCYT2, OPLAH, MFSD2A, SIRT3, COL23A1, ANKRD23, PABPN1, IGSF21, CACNA2D4, ADRA1B, CRHBP, ZDHHC12, FANCF, MEX3A, FADS3, CENPU, PSMB3, LBP, CABP7, KRTAP1-5, RASSF7, MON1A, RDM1, CRABP2, MOB3A, COX5B, H1-3, ASL, GALNS, EGR4, GEMIN8, RSPRY1, KRT5, CPB2, AIMP2, MIEN1, ST6GALNAC6, NCKAP1L, CCNL2, GLRA1, IFNL2, EMP3, CLK1, SLC39A13, TPI1, TMEM176A, DEPDC1B, RPL35A, TUBG1, ARRDC3, PHKA1, TOM1, NR1D1, MAP3K12, RASGRP2, GRB10, TRIM6, SIPA1
Column: 42003_2021_2255_MOESM9_ESM.xlsx-24hr_s_S_with_human_MDD-human_gene_ID
Caption: S mice with gene expression changes in human major depressive disorder (MDD) revealed 203, 13**7**  Supplementary Data 7

Genes (137): SNX25, TCERG1L, NOS1, TMCO2, TMEM42, DCAF12, NCKAP1, E2F1, ELFN1, LHX1, ENTPD1, PAX7, MEX3C, PNKP, IDO1, THUMPD2, BNIP1, TXLNA, BAD, NR1D1, ARHGDIA, ZCCHC8, WFDC1, JAKMIP3, PINLYP, NXF1, PSMB4, ANKRD44, GBA2, ASS1, ARPC3, BSDC1, AIMP1, IFNA5, TMEM141, PIAS2, PSMD4, SGCZ, TMEM120A, COL6A2, RTP3, MACO1, TACR3, PXMP2, GIMAP1, SRSF2, LRRC61, HSD3B7, SHMT2, EIF2B1, DHRS7B, SMAD9, DIP2C, SLC5A10, PRRX1, TMPRSS15, CRHBP, ALG12, PFKFB3, PLA2G2D, TINAGL1, AIFM2, MRPL21, HERC2, JRKL, FADS2, CD2AP, PHF8, APBB1, SOX1, CLEC2L, CDH11, ADCY10, MUTYH, THRSP, FCRLA, KLF8, RRM2, ZBED4, MAB21L2, SYCN, VASH1, WDR26, PPP2CB, ST8SIA2, SPINT1, KLF3, GLT1D1, CBLL1, MRPL14, TSGA10IP, MID2, GRB10, TRIOBP, MME, HUS1, MANF, ARPC5L, LRTM1, BAIAP2L1, DNAJC4, SHANK3, PAXBP1, CYBB, TMEM126A, TIPE1, CHTF18, MCM6, SOX3, DNAJB1, MAFG, CLCN6, MIB2, HINT1, FBXL12, TRIM47, SCAND1, FARS2, GALNT13, RPL37A, NAA16, ARF4, PARP9, POP1, SYN3, FAS, PRAM1, PPM1D, METTL27, CRH, ATP13A5, CHRNA3, RNF186, RCAN1, RECK, NSMF, LYVE1
Column: 42003_2021_2255_MOESM9_ESM.xlsx-adult_s_S_with_human_MDD-human_gene_ID
Caption: S mice with gene expression changes in human major depressive disorder (MDD) revealed 203, 13**7**  Supplementary Data 7

Genes (74): COL1A1, PAPPA2, FMNL3, INPP5J, EDARADD, MFAP5, ST6GALNAC5, LPAR2, RHOJ, LFNG, THUMPD2, CRH, ARHGAP23, IFNA4, EPHB4, CRYBA4, LUZP4, HEXA, E4F1, HAUS1, FAR2, FOXC2, PPRC1, GLT1D1, SLC66A2, STARD5, NDUFA11, SPRR2G, POMT1, EIF4A2, BEST2, PVR, SEL1L2, MCM6, SCAND1, RDH8, MRPS35, ATP13A5, TPO, CAPN11, SOX3, KLHL17, RGL2, MRPS18A, BANP, GARIN2, GPSM1, SIRT3, GYPA, HAS2, RIBC2, PLA2G2A, ADAM21, TMPRSS15, XYLT1, HS3ST1, DLC1, PNLDC1, FBXL15, SLC7A1, MVD, PEAR1, ETV6, CCDC27, GNAT1, COL6A2, TMEM151B, LYVE1, CNR2, TINAGL1, SPIRE2, EIF2B4, DSC1, TCF3
Column: 42003_2021_2255_MOESM9_ESM.xlsx-c_S_with_human_MDD-human_gene_ID
Caption: S mice with gene expression changes in human major depressive disorder (MDD) revealed 203, 13**7**  Supplementary Data 7

Genes (105): FAM110A, ZDHHC2, UBALD2, HDAC5, TPO, RGL2, BAIAP2L1, GSTM2, TUBG2, TUBB6, WDR45B, DCAF7, PARD3B, PDZD4, SART1, RASL10B, GAPDH, SPATA32, WDR13, CFAP65, SLC5A10, MMP14, PCSK7, NDUFA11, PWP2, ATP13A5, PXMP2, PAX4, SOX3, PRR22, TRIM41, HEXA, PAPPA, DNAH11, SCAND1, EHMT2, UCKL1, COMMD4, TBCB, CASP8AP2, C6, CYP1A2, MCM6, LRFN2, MPEG1, SMC6, HDHD3, TEKTL1, GYPA, TMEM11, HRH1, MMEL1, PGAM2, P4HA2, TNFRSF19, RAB15, SMIM7, DUS1L, TMEM42, TMPRSS2, S100A7A, HRAS, CSN1S1, B3GNT9, MRPS18A, RBBP8, MSANTD2, NCKAP1L, BTNL2, NDUFS5, CLK4, LCA5L, LY86, CLCNKB, GAS2L2, NR2F1, YIF1A, TBC1D10C, LAMTOR1, MAN2C1, ADAM19, ASB2, ALDH3B1, SOX1, ADPRM, TPPP2, ST6GALNAC6, USH1C, FAM76B, MYO18B, TRO, SIRT3, GPR34, GRK2, MFAP5, RAB25, FIS1, HMX2, ASL, PLA2G2A, LPO, ERI1, GIMAP1, SSBP4, CLPTM1L
Column: 42003_2021_2255_MOESM9_ESM.xlsx-s_C_with_human_MDD-human_gene_ID
Caption: S mice with gene expression changes in human major depressive disorder (MDD) revealed 203, 13**7**  Supplementary Data 7

Paper: PMC8225861
